Source: Rummagene, which extracts columns of genes from supplementary tables. Genes are given as human symbols even where the study used another organism, and not in the table's order.

Genes (1870): A2ML1, A4GALT, AAGAB, AARS1, AASDHPPT, ABAT, ABCA3, ABCA7, ABCB8, ABCC10, ABCC3, ABCC9, ABCD3, ABCE1, ABCF2, ABHD13, ABHD15, ABHD17C, ABHD3, ABHD5, ABHD6, ABTB2, ACAT1, ACD, ACER3, ACOT2, ACOT4, ACOT7, ACOX2, ACP2, ACP7, ACSS1, ACTL6A, ACTR1A, ACTRT3, ADAM11, ADAMTS9, ADAP1, ADAT1, ADCK1, ADCY3, ADCY5, ADCY9, ADGRA3, ADGRB2, ADGRL1, ADI1, ADISSP, ADO, ADORA1, ADRA2C, ADRB1, ADRM1, ADSL, AEN, AGAP6, AGFG2, AGMAT, AGR3, AHSA1, AIFM1, AIMP2, AK1, AK6, AKAP5, AKIP1, AKIRIN1, AKR1B10, ALAS1, ALDH16A1, ALDH1B1, ALDH4A1, ALOX15, ALYREF, AMD1, AMIGO1, AMMECR1, AMPH, ANAPC7, ANGEL1, ANGPT4, ANK1, ANKRD13D, ANKRD30B, ANKRD34B, ANKRD40, ANKRD44, ANKRD52, ANTKMT, ANXA6, ANXA7, AOX1, AP1B1, AP5M1, APCDD1, APEH, APIP, APMAP, APOO, AQP11, AREL1, ARHGAP26, ARHGAP39, ARHGDIA, ARHGEF26, ARHGEF4, ARHGEF40, ARIH2, ARL13B, ARMC6, ARMC9, ARMCX4, ARNT2, ARPC1B, ARPC5L, ARSB, ART4, ASB13, ASF1B, ASPHD2, ASPNAT, ASPSCR1, ASRGL1, ATAD2, ATAD3A, ATAD3B, ATE1, ATF5, ATG4A, ATG4D, ATIC, ATOX1, ATP13A2, ATP1B3, ATP5F1A, ATP5F1B, ATP5MC1, ATP5MC3, ATP5MG, ATP6V0A2, ATP6V0B, ATP6V0D1, ATP6V0E2, ATP8A2, ATPSCKMT, ATR, ATRIP, AUNIP, AURKAIP1, AVEN, AXIN2, B3GALNT1, B3GALNT2, B3GALT6, B3GLCT, B4GALNT1, B4GALT5, B4GALT6, BAG2, BAG3, BAK1, BANF1, BBLN, BCAS3, BCAS4, BCL2L12, BCR, BEND3, BEND6, BEND7, BICDL1, BLM, BLMH, BMAL2, BOLA2B, BOP1, BRCA1, BRICD5, BRINP2, BRIX1, BRMS1, BTBD6, BYSL, C10orf143, C12orf43, C12orf60, C12orf75, C17orf67, C19orf47, C19orf73, C1QBP, C1QL1, C1orf122, C1orf216, C1orf53, C2CD2, C2CD4A, C5, C5orf22, C6orf141, C8orf88, C9orf78, CA12, CABCOCO1, CACYBP, CAD, CADM4, CADPS2, CALML5, CAMK2N1, CASKIN2, CASP3, CASTOR2, CBARP, CBX6, CCDC117, CCDC124, CCDC136, CCDC137, CCDC69, CCDC74A, CCDC74B, CCDC78, CCDC86, CCDC87, CCDC88A, CCDC9B, CCM2, CCM2L, CCND3, CCNE1, CCNE2, CCNJ, CCNO, CCNQ, CCR7, CCT2, CCT3, CCT4, CCT5, CCT6A, CCT7, CD22, CD320, CD36, CDC123, CDC20, CDC25A, CDC42EP2, CDC42SE1, CDC45, CDC6, CDC7, CDCA7, CDH13, CDH26, CDK11B, CDK2AP1, CDK5, CDK5R1, CDK5RAP1, CDR2, CDR2L, CEBPA, CEBPG, CENPB, CENPM, CENPN, CENPP, CENPU, CENPX, CEP170B, CEP19, CEP55, CEP78, CERS2, CERS4, CFAP157, CFAP184, CFL1, CGAS, CHAC1, CHAC2, CHAF1A, CHAF1B, CHAMP1, CHCHD10, CHCHD3, CHCHD4, CHDH, CHGA, CHKA, CHN1, CHORDC1, CHPT1, CHRNA5, CHST1, CHST10, CHST11, CHST3, CHST8, CHTF18, CHUK, CIAPIN1, CIB3, CIBAR1, CIP2A, CISD1, CISD3, CITED4, CKMT1B, CLCN5, CLDN23, CLEC11A, CLEC2D, CLEC3A, CLGN, CLN6, CLPSL1, CLPTM1L, CLSPN, CLSTN2, CLTB, CMC2, CMSS1, CMTM6, CNDP2, CNP, CNTLN, CNTNAP2, COA7, COASY, COCH, COL12A1, COL2A1, COMMD5, COPRS, COPS3, COPS9, CORO1A, CORO1B, CORO2B, CPM, CPSF2, CPSF3, CPSF4, CRACR2A, CRAT, CRELD2, CRY1, CS, CSE1L, CSK, CSMD3, CSTF2, CTDSPL, CTNNAL1, CTNS, CTPS1, CTSC, CTU2, CTXN1, CXCL12, CYB561A3, CYC1, CYCS, CYP26B1, CYP4V2, CYREN, CYSTM1, DAGLA, DCAF13, DCAF17, DCDC2, DCLRE1A, DCPH1, DCTPP1, DCXR, DDIAS, DDX10, DDX20, DDX21, DDX28, DDX31, DDX39A, DDX46, DDX5, DDX52, DDX56, DEF8, DESI1, DFFB, DGAT2, DGCR6L, DGKE, DGKQ, DGKZ, DHFR, DHRS11, DHX29, DHX30, DHX35, DHX9, DIO3, DIRAS2, DIS3L, DKC1, DKK1, DLD, DLGAP3, DNA2, DNAJA1, DNAJA3, DNAJB11, DNAJB5, DNAJC10, DNAJC9, DNM1L, DNMT1, DNMT3B, DOCK10, DOCK8, DOK7, DOLK, DONSON, DPF1, DPF3, DPH2, DPH3, DPH7, DPP3, DPYSL5, DRAP1, DRC11, DRC8, DRD1, DSCC1, DTD2, DTL, DTNBP1, DTYMK, DUS1L, DUSP2, DUT, DYNC2I2, DYNLT2B, DYRK3, E2F1, E2F2, E2F3, E2F4, E2F6, E2F8, EBNA1BP2, ECEL1, EDEM3, EEF1E1, EEF2KMT, EFR3B, EFTUD2, EGR3, EHD3, EHD4, EID2, EID2B, EIF2B2, EIF2B3, EIF2S1, EIF3J, EIF4E, EIF4G1, EIF5A, EIF5A2, ELAC2, ELAVL1, ELFN1, ELMO2, ELOVL2, ELOVL4, ELOVL5, EMC8, EMID1, EML3, EML4, EML6, EN2, ENHO, ENOX2, ENTPD1, ENTPD7, ENTR1, EOGT, EPHA2, EPHB2, EPHX1, EPM2A, EPS8, ERCC4, ERCC8, ERH, ERI1, ERP27, ESCO2, ESR1, ESRRA, ETF1, ETFA, ETNK2, ETV5, EVI5L, EWSR1, EXO1, EXOC2, EXOG, EXOSC1, EXOSC4, EXOSC6, EXOSC9, EXT2, EXTL3, FAABTP, FAHD2B, FAIM, FAM111B, FAM120C, FAM169A, FAM222A, FAM53A, FAM76A, FAM78A, FAM81A, FANCA, FANCE, FAR1, FARSB, FASTKD5, FAT4, FAXC, FBF1, FBLN2, FBP1, FBXL18, FBXL6, FBXO22, FBXO27, FBXO30, FDX1, FEM1A, FEN1, FGD3, FGF12, FH, FHDC1, FHOD3, FICD, FIGN, FJX1, FKBP4, FKBP5, FLAD1, FLVCR1, FMNL3, FOXC1, FOXF1, FOXI3, FOXM1, FOXP4, FOXRED1, FPGS, FRMD5, FSTL5, FTSJ1, FTSJ3, FURIN, FUT1, FUT4, FXN, FZD8, FZD9, G6PC3, G6PD, GABBR2, GAL, GALNT10, GALNT14, GALNT16, GALNT5, GALNTL6, GAREM2, GARS1, GART, GAS2L1, GATA2, GBA2, GBX2, GCDH, GCFC2, GCH1, GCLM, GCNT4, GDPD3, GFM1, GFOD1, GFRA1, GFUS, GGCT, GINS1, GINS2, GINS3, GINS4, GJB2, GK, GK5, GLA, GLDC, GLRX2, GLYR1, GMDS, GMNN, GNAZ, GNB1L, GNL3L, GNPNAT1, GOLIM4, GON7, GOT1, GOT2, GPAA1, GPATCH4, GPHRA, GPLD1, GPR135, GPR171, GPR27, GPR68, GPRIN1, GPS1, GRK3, GRWD1, GSC, GSKIP, GSS, GSTCD, GTF2A2, GTF2F2, GTF2H2, GTF3C6, GTPBP4, GYG1, GZF1, H1-10, H2AC12, H2AC14, H2AC16, H2AC4, H2BC14, H2BC3, H3C12, HABP4, HACD3, HAGHL, HARBI1, HARS1, HASPIN, HAT1, HAUS1, HAUS8, HCCS, HCK, HDAC9, HDGFL3, HEATR3, HEATR4, HEATR5A, HELLS, HERC2, HES6, HEY2, HGH1, HHEX, HIF1A, HIP1, HIRA, HLF, HMBS, HMCES, HMGA1, HMGB1, HMOX2, HNRNPA2B1, HNRNPAB, HNRNPM, HOXA10, HOXB1, HOXB9, HOXC11, HOXC13, HOXC8, HOXD8, HPD, HPDL, HPF1, HRH2, HS3ST3A1, HSD17B10, HSD17B4, HSP90AA1, HSPA14, HSPA2, HSPA4, HSPA5, HSPA8, HSPA9, HSPBAP1, HSPD1, HSPE1, HSPH1, HTRA1, HYCC1, HYKK, HYOU1, IARS1, IBSP, ICA1L, ICMT, IDE, IDH3A, IFNAR2, IFRD2, IFT54, IGDCC3, IGFBP4, IGFLR1, IGSF9B, IKBKG, IL17D, IL17RB, IL1R1, IL27RA, IL4R, IL6ST, ILF2, ILKAP, IMP4, IMPDH1, INPP1, INPP5J, INSYN1, INSYN2A, INTS15, IPO13, IPO4, IPPK, IQCE, IRAK1, IRF5, IRGQ, IRX2, IRX4, ISOC1, ITGAE, ITGB5, ITIH6, ITPK1, ITPR2, JADE2, JAK2, JDP2, JMJD8, JPH1, KALRN, KANK1, KAT14, KAZN, KBTBD6, KBTBD8, KCNG1, KCNG3, KCNJ3, KCNJ8, KCNK5, KCNV1, KCTD1, KCTD17, KHK, KIAA0930, KIAA1549, KIAA1586, KIF18B, KIF1C, KIF24, KIF26A, KIFBP, KITLG, KLB, KLC2, KLF16, KLHL18, KLHL22, KLHL23, KLHL25, KLHL29, KLHL4, KLHL42, KMT5A, KNOP1, KPNA1, KPNA2, KPNA3, KRT13, L3MBTL2, LACTB2, LAD1, LARGE2, LARP4, LARS2, LAT2, LCMT2, LCTL, LDHB, LDLRAP1, LETM1, LHX2, LIG4, LIMK1, LIN52, LINGO1, LLPH, LMF2, LMNB2, LMO4, LMX1B, LOXL3, LPCAT3, LRFN4, LRFN5, LRP2, LRP3, LRP8, LRPAP1, LRR1, LRRC4, LRRC45, LRRC59, LRRC73, LRRC8B, LRRFIP2, LRWD1, LSG1, LSM1, LSM10, LSM2, LTBP1, LTV1, LY6E, LYAR, LYPD6, LYSET, LYSMD2, LYZL2, MACF1, MACROH2A1, MAD1L1, MAFA, MAGEF1, MAK16, MAMLD1, MAN2A2, MANEAL, MANSC1, MAOA, MAOB, MAP4K2, MAP7D1, MAPK12, MAPK8IP1, MAPK8IP2, MAPK9, MAPKAP1, MAPKAPK2, MAPKAPK3, MAPRE1, MARCHF2, MARCHF3, MARS1, MARS2, MARVELD2, MAST2, MATR3, MBNL3, MBOAT1, MCEE, MCIDAS, MCM10, MCM2, MCM3, MCM4, MCM5, MCM6, MCM7, MCM8, MCRS1, MCTP1, ME2, MED12L, MED27, MELK, MESP1, MESP2, METRN, METTL1, METTL2A, METTL2B, MFAP3L, MFHAS1, MFSD2A, MIA2, MICA, MICAL1, MICAL2, MICALL1, MICB, MICOS10, MIEN1, MIF4GD, MIGA2, MIIP, MIS12, MKKS, MLH1, MLYCD, MMP16, MOCOS, MOCS1, MON1A, MORN3, MPC1, MPC2, MPHOSPH6, MPV17L2, MPZL1, MRAS, MRM1, MRM2, MRM3, MRPL12, MRPL15, MRPL18, MRPL20, MRPL3, MRPL34, MRPL36, MRPL4, MRPL41, MRPL47, MRPL49, MRPL58, MRPS10, MRPS11, MRPS12, MRPS16, MRPS23, MRPS26, MRPS34, MRPS6, MRPS7, MRTO4, MSH6, MSMB, MSRA, MSTO1, MSX1, MT-ATP8, MT-ND1, MT-ND2, MT-ND3, MT-ND6, MTA2, MTARC1, MTARC2, MTCL2, MTERF3, MTHFD1, MTHFD2L, MTMR9, MTOR, MVB12B, MYBBP1A, MYBL1, MYBL2, MYCBP, MYCL, NAA10, NAA15, NAA40, NAA50, NAAA, NACC1, NACC2, NAE1, NALF2, NAP1L2, NAPA, NAPRT, NASP, NAT1, NAXE, NBEAL2, NBPF20, NBPF9, NCAM2, NCAPD3, NCAPH, NCBP1, NCDN, NCEH1, NDOR1, NDST1, NDUFA9, NDUFAF1, NDUFAF2, NDUFAF4, NDUFAF5, NDUFAF6, NDUFAF8, NDUFB1, NDUFS1, NDUFS6, NDUFS7, NDUFS8, NECAB1, NECTIN1, NEK3, NEK4, NES, NETO2, NEU3, NF2, NFIX, NFKB1, NGRN, NHERF1, NICOL1, NIN, NINJ1, NIP7, NIPA2, NKD2, NKX3-1, NME1, NME2, NMNAT2, NOC2L, NOC4L, NOL11, NOL6, NOL9, NOLC1, NOM1, NOP16, NOP2, NOP56, NOP9, NOPCHAP1, NPL, NPLOC4, NPM3, NPTXR, NQO1, NR2C2AP, NR4A3, NR5A2, NRARP, NRP2, NSFL1C, NSMCE4A, NSUN2, NSUN5, NTMT1, NTN1, NTRK3, NUDC, NUDT16L1, NUDT3, NUDT5, NUP188, NUP210, NUP42, NUP50, NUP93, NXPE3, NXPH3, NXT1, OAF, OBI1, ODC1, OGFOD1, OLFM1, OLFML3, ONECUT2, ORAI1, ORC1, ORC6, OSBPL3, OSBPL6, OSTM1, OTUD6B, OVOL2, OXCT1, OXLD1, OXNAD1, P2RX5, P3H1, PA2G4, PACC1, PACSIN1, PAK1IP1, PAQR3, PAQR4, PARD6A, PARK7, PARP1, PASK, PAX5, PAXX, PBK, PC, PCBP4, PCCB, PCDHGC3, PCGF6, PCNA, PCNX3, PCP4, PCSK2, PCSK7, PCYT2, PDCD2L, PDE12, PDE6D, PDSS1, PEA15, PEF1, PEPD, PFDN2, PFKFB2, PGAM5, PGAP6, PGBD1, PGBD5, PGCKA1, PGP, PGR, PHF19, PHF5A, PHKG2, PHLDA1, PHLDA2, PHLPP2, PHTF1, PIGK, PIGM, PIGQ, PIGW, PIN1, PINX1, PIP4K2C, PIP5K1B, PITHD1, PITPNA, PITX1, PKD2, PKMYT1, PKN3, PLA2G4F, PLAAT2, PLAC1, PLBD1, PLCD3, PLGRKT, PLIN5, PLK3, PLXNC1, PMS1, PNKP, PNO1, PNP, PNPT1, POGLUT1, POGLUT2, POLA2, POLD1, POLD3, POLDIP2, POLE, POLE2, POLR1B, POLR1C, POLR1G, POLR2K, POLR2L, POLR3B, POLR3E, POLR3K, POMP, POP1, POP5, POP7, PORCN, PPA2, PPARGC1B, PPAT, PPIC, PPID, PPIF, PPIL1, PPM1E, PPM1G, PPP1R14C, PPP1R3D, PPP1R3F, PPP2CA, PPP2R2C, PPP4C, PPP4R4, PPP5C, PPRC1, PRDM11, PRDM16, PRDM6, PREB, PRELID1, PREX1, PRKACA, PRKAG2, PRKAR1B, PRKDC, PRMT3, PRMT6, PRPF19, PRPF4, PRRT3, PRRX2, PRSS12, PRSS22, PRSS23, PSEN2, PSG9, PSMA3, PSMA4, PSMA5, PSMA7, PSMB2, PSMB3, PSMB6, PSMC2, PSMC3, PSMC3IP, PSMC4, PSMC5, PSMD1, PSMD11, PSMD12, PSMD14, PSMD2, PSMD3, PSMD6, PSMD7, PSME2, PSME3, PSMG1, PSMG3, PSPH, PTGER2, PTGES2, PTPMT1, PUF60, PUM3, PUS1, PWWP3A, PXMP2, PXYLP1, PYCR1, PYCR2, PYCR3, PYGB, PYURF, QNG1, QRSL1, QSOX2, QTRT2, R3HDM1, RAB19, RAB23, RAB30, RAB37, RAB3IP, RAB5C, RAB5IF, RABEP1, RABIF, RAD51, RAD51C, RAD54L2, RAMP1, RAMP3, RANBP1, RANBP3, RANGAP1, RANGRF, RAPGEF3, RAPGEFL1, RASGEF1B, RASGEF1C, RASL10A, RASL10B, RASL11A, RASSF5, RBBP7, RBBP8, RBM14, RBM24, RBM45, RBP7, RCAN1, RCBTB1, RCBTB2, RCC2, RDH10, RECQL4, REEP1, REG4, RELL2, RET, RFC2, RFC3, RFC4, RFK, RFLNB, RFWD3, RHBDD2, RHBDD3, RHBG, RHOD, RHPN1, RIBC2, RIMBP3, RIMS3, RIOX1, RIPK1, RIPOR3, RIPPLY3, RLN2, RMC1, RMDN3, RNASEH1, RNASEH2A, RNASEH2B, RND2, RNF148, RNF157, RNF166, RNF207, RNF25, RNFT2, RPP25, RPP40, RPS26, RPS6KA4, RPS6KB2, RPS6KL1, RPUSD2, RRM2B, RRP12, RRP15, RRP1B, RRP36, RRP7A, RRP9, RRS1, RTCB, RTEL1, RTN4IP1, RTN4R, RTN4RL1, RUBCNL, RUFY3, RUSC1, RUVBL1, RWDD1, RWDD4, RXYLT1, RYR3, S100A1, S1PR3, S1PR5, SAC3D1, SACK1A, SACS, SAE1, SAR1B, SAXO6, SCAMP5, SCAP, SCFD2, SCLY, SCML2, SCO1, SCRIB, SCYL2, SDAD1, SDF2L1, SDK2, SDSL, SEC11C, SEC22C, SEC23B, SEC23IP, SEC61A2, SELENOI, SELENOT, SEMA3D, SEMA3G, SENP1, SENP3, SEPHS2, SEPTIN11, SERF1B, SERPINB9, SERPINF1, SETD6, SETD9, SF3A3, SF3B4, SFMBT1, SFXN2, SFXN5, SGK1, SGK3, SGPP1, SH2B3, SH3BP1, SH3RF1, SHC3, SHC4, SHISA8, SHQ1, SHROOM1, SIGMAR1, SIRAL1, SIRPA, SKA1, SKP2, SLC12A8, SLC12A9, SLC16A1, SLC16A14, SLC16A2, SLC16A6, SLC1A2, SLC1A3, SLC1A4, SLC20A1, SLC24A3, SLC25A10, SLC25A15, SLC25A16, SLC25A19, SLC25A20, SLC25A21, SLC25A25, SLC25A28, SLC25A32, SLC25A33, SLC25A35, SLC25A39, SLC25A44, SLC25A5, SLC26A2, SLC27A2, SLC27A4, SLC27A6, SLC29A1, SLC2A6, SLC2A8, SLC33A2, SLC35B1, SLC35B4, SLC35C1, SLC35D1, SLC35E4, SLC35F6, SLC35G1, SLC38A12, SLC39A14, SLC39A3, SLC39A8, SLC43A2, SLC45A4, SLC46A3, SLC47A1, SLC48A1, SLC4A11, SLC4A8, SLC52A2, SLC5A6, SLC68A1, SLC6A9, SLC71A2, SLC7A6, SLC9B2, SLCO3A1, SLIT2, SLITRK4, SMAGP, SMARCD1, SMC1A, SMC6, SMIM10L1, SMIM12, SMIM3, SMKR1, SMPD1, SMPD2, SNAPC5, SNF8, SNRNP40, SNRPD1, SNRPG, SNX19, SNX24, SNX7, SOAT1, SOBP, SOCS2, SOCS4, SOWAHA, SOX2, SP6, SPA17, SPAG1, SPAM1, SPATA2, SPATA33, SPATA9, SPC25, SPDEF, SPECC1L, SPHK1, SPINDOC, SPOUT1, SPR, SPRTN, SPRY4, SPSB4, SRA1, SRFBP1, SRL, SRM, SRP19, SRPK1, SRPRA, SRPRB, SRSF1, SRSF10, SRSF2, SRSF7, SSBP3, SSX2IP, ST3GAL2, ST7, STAMBPL1, STARD10, STARD7, STIM2, STIMATE, STIP1, STMN3, STOX1, STRAP, STRIP2, STUB1, STX2, STX3, STXBP5L, SUCLG1, SULT2B1, SUOX, SURF2, SUSD3, SUV39H1, SUV39H2, SVIP, SYCP3, SYNGR2, SYNJ1, SYNM, SYT10, SYT3, SYTL4, TACC1, TACO1, TAF13, TAF6, TAFA5, TALDO1, TANGO2, TANGO6, TARBP1, TASOR2, TBC1D24, TBC1D30, TBCE, TBX2, TCF19, TCHP, TCOF1, TCP1, TEAD4, TECPR2, TEDC2, TELO2, TESC, TESK1, TEX2, TEX30, TFAM, TFDP1, TFPI2, THAP10, THAP12, THAP7, THEM4, THOP1, THRA, THSD4, TIAM1, TIGAR, TIGD3, TIMELESS, TIMM10, TIMM17A, TIMM23, TIMM23B, TIMM50, TIMP4, TINAGL1, TIPIN, TJP1, TK2, TLCD1, TLCD2, TLN2, TM7SF3, TMC6, TMEM106C, TMEM117, TMEM138, TMEM147, TMEM168, TMEM175, TMEM177, TMEM178B, TMEM183A, TMEM185B, TMEM190, TMEM201, TMEM229B, TMEM267, TMEM33, TMEM37, TMEM38B, TMEM50B, TMEM64, TMEM70, TMEM9B, TMOD2, TMPO, TMPRSS2, TMT1A, TMTC1, TMX4, TNFAIP2, TNRC6C, TNS4, TOB1, TOE1, TOMM34, TOMM40, TONSL, TOR1A, TOR3A, TP53RK, TP63, TPD52L1, TPK1, TPMT, TRA2B, TRAF3, TRAPPC10, TRAPPC13, TRAPPC14, TRAPPC4, TRIM26, TRIM3, TRIM35, TRIM47, TRIM62, TRIM71, TRIP13, TRMT6, TRNT1, TRPC6, TSEN15, TSEN2, TSLIG3A, TSPAN13, TSPAN17, TSPAN33, TSPAN4, TSSC4, TST, TTC13, TTC38, TTC7A, TTC7B, TTC9B, TTF2, TTI2, TTL, TTPA, TTPAL, TUBB1, TUBG1, TUFM, TUSC1, TUSC2, TWNK, TXNDC9, TYRO3, TYW1, TYW2, UBB, UBE2A, UBE2F, UBE2G2, UBE2L3, UBE2N, UBIAD1, UBLCP1, UBP1, UBQLN4, UBR7, UCK2, UEVLD, UFD1, UFSP1, UGGT1, UGT2B15, UHRF1, ULBP2, UNC13B, UNC5A, UNC5B, UNG, UPK3B, UQCC2, UQCRFS1, URB2, USB1, USP13, USP31, USP38, USP39, UST, UTP11, UTP15, UTP18, UTP20, UTP4, VARS1, VASH1, VAT1L, VAX2, VBP1, VCP, VEPH1, VGF, VMA12, VPS16, VXN, WARS1, WDFY4, WDHD1, WDR4, WDR43, WDR46, WDR5, WDR53, WDR62, WDR76, WDR77, WFS1, WNK2, WNT4, WRAP73, WWC1, WWOX, XBP1, XK, XPO4, XPO5, XPOT, XPR1, XRCC2, XRCC3, XRCC5, XRCC6, YAF2, YARS1, YBX2, YIPF1, YKT6, YRDC, YWHAB, YWHAH, ZBTB2, ZBTB24, ZBTB46, ZC3H14, ZC3HC1, ZCCHC10, ZCCHC24, ZDHHC14, ZDHHC2, ZDHHC22, ZFAND4, ZGLP1, ZIC5, ZMPSTE24, ZMYND11, ZMYND19, ZNF142, ZNF30, ZNF318, ZNF346, ZNF35, ZNF354A, ZNF367, ZNF410, ZNF423, ZNF428, ZNF469, ZNF48, ZNF483, ZNF488, ZNF569, ZNF618, ZNF684, ZNF689, ZNF726, ZNF746, ZNF771, ZNF778, ZNF786, ZNF804B, ZNF81, ZNHIT2, ZNRF3, ZWILCH
Column: 44319_2025_651_MOESM5_ESM.xlsx-MCF-7_Down-external_gene_name

Genes (1078): AACS, AADAC, ABAT, ABCA1, ABCA3, ABL2, ABLIM3, ABTB2, ACAP1, ACHE, ACKR3, ACOT1, ACOT4, ACRBP, ACSL4, ACSS2, ADAM12, ADAMTS13, ADAMTSL4, ADARB1, ADGRF4, ADM, ADM2, ADPRH, AFAP1L1, AFF1, AGAP2, AGO4, AGPAT4, AGR2, AHNAK, AHNAK2, AK4, AK7, AKAP12, AKAP19, ALDOA, ALDOC, ALPK3, AMH, AMOTL1, AMPD3, ANGPTL4, ANK2, ANKRD37, ANKS1B, ANKZF1, ANO6, ANO7, ANO9, ANXA4, ANXA8, AP1G2, APBB1IP, APC2, APOL1, APOL2, ARC, ARFGEF3, ARG2, ARHGAP26, ARHGAP29, ARHGAP31, ARHGAP4, ARHGAP45, ARHGEF2, ARHGEF28, ARHGEF37, ARHGEF6, ARID5A, ARK2C, ARL10, ARLN, ARMCX4, ARRDC3, ARRDC4, ARSD, ARVCF, ASIC3, ATCAY, ATF3, ATG9B, ATOSA, ATOSB, ATP6V0A4, ATP6V0D2, ATP6V1C2, ATP8B3, ATRNL1, B3GALT4, B3GALT5, B3GNT3, B3GNT4, B3GNT5, B4GALNT2, BACE2, BACH1, BAIAP3, BARX1, BBC3, BCL10, BCL2A1, BHLHA15, BHLHE40, BHLHE41, BIK, BIRC2, BIRC3, BMAL1, BMP2, BMP6, BMPER, BMPR2, BNIP3, BNIP3L, BRICD5, BRSK1, BRSK2, BSPRY, BTG1, BTN2A2, C10orf90, C11orf86, C1QL1, C1QL2, C1RL, C2orf72, C2orf81, C2orf92, C6orf132, C8orf58, CA12, CA13, CA9, CACNA1B, CACNB1, CACNB3, CALD1, CALHM5, CAMK1D, CAMK2N1, CAPN12, CARD6, CARMIL2, CASKIN1, CAVIN3, CCDC154, CCDC183, CCDC184, CCDC198, CCDC68, CCDC92, CCL26, CCL28, CCN3, CCN5, CCNG2, CCR10, CCSER2, CD163L1, CD24, CD9, CD96, CDA, CDCP1, CDH3, CDK18, CDKL2, CDKL5, CDYL2, CEACAM19, CEBPD, CELF2, CELSR3, CEMIP, CEP85L, CFAP251, CFAP58, CFAP96, CHAC1, CHD2, CHD5, CHIC2, CHRDL2, CHRM4, CHRNB1, CHST13, CIART, CIB1, CIC, CIMAP1B, CITED2, CKB, CLDN3, CLEC2B, CLIC3, CLIC6, CLIP3, CLK1, CMKLR2, CNIH3, COL13A1, COL4A3, COL4A4, CORO2A, CORO2B, COX6B2, COXFA4L3, CP, CRABP2, CRB3, CREB3L1, CREB3L2, CREB5, CREBRF, CRIP2, CRLF2, CRMP1, CSF2RA, CSGALNACT2, CSPG4, CSPG5, CSRNP1, CSRP2, CSTB, CTF1, CTHRC1, CTSK, CXCL8, CXCR4, CYB5D2, CYGB, CYP26A1, CYP26B1, CYP51A1, CYRIA, CYS1, DACT1, DAPK1, DARS1, DDIT3, DDIT4, DDIT4L, DDR2, DEGS2, DENND2A, DENND4C, DENND6B, DIPK2A, DIRAS1, DISP2, DLK2, DLX4, DMBX1, DMKN, DMRTA1, DMTN, DNAAF9, DNAH11, DNAJB2, DNAJB9, DNAJC18, DNAL4, DNER, DNHD1, DNTTIP1, DOK3, DORIP1, DPYSL2, DPYSL4, DSC2, DSP, DUSP1, DUSP16, DUSP8, DYNC2I1, DYRK1B, DYSF, ECM2, EDEM1, EDIL3, EFEMP2, EFHD2, EFNA1, EFNA3, EGFR, EGLN1, EGLN3, EGR1, EHD2, EIF2AK3, ELL2, ELOVL7, ENO2, ENTREP1, EPAS1, EPOR, ERFE, ERO1A, ERRFI1, ESCO1, ESR2, ETS1, ETS2, EVC2, EVI5L, EXOC3L2, F3, FA2H, FADS1, FADS2, FAM107B, FAM117A, FAM131C, FAM13A, FAM13B, FAM162A, FAM167A, FAM177B, FAM229A, FAM43B, FAT4, FBXL16, FBXL8, FBXO41, FER, FGF11, FGF5, FHIP1A, FICD, FLVCR2, FMNL2, FNDC3B, FOS, FOSB, FOXD1, FOXN3, FOXP1, FRAS1, FRMD3, FRMD6, FSCN2, FSD1L, FUT1, FZD8, G0S2, GABARAPL1, GAL3ST1, GALNT12, GALNT18, GARIN1A, GATA5, GATA6, GATM, GBE1, GBP2, GCNT4, GDPD5, GDPGP1, GEM, GFAP, GGACT, GIPC3, GJB3, GLIPR1, GLRX, GLS, GLTP, GNG4, GOLGA7B, GOLGB1, GOLT1A, GPATCH2L, GPER1, GPI, GPR146, GPR155, GPR160, GPR176, GPRC5A, GRAMD2B, GRB10, GREM1, GRIN3B, GTF2IRD2, GTF2IRD2B, GYS1, H1-0, H2BC15, H2BC6, H3C6, H4C8, H6PD, HAVCR1, HCAR2, HCAR3, HDAC5, HDAC9, HEATR4, HECA, HERC3, HERPUD1, HES4, HHIPL1, HILPDA, HIP1, HIVEP2, HK1, HK2, HLA-B, HMGCR, HMGCS1, HNF1B, HOOK1, HPCA, HPS3, HR, HRH1, HSD17B7, HSD3B7, HSF4, HSPA2, HYAL3, IBTK, ICAM1, IDH2, IDI1, IFNAR2, IFNLR1, IGDCC4, IGFBP1, IGFBP3, IGLON5, IL11, IL17RE, IL1RAP, IL21R, IL31RA, IL6, INA, INHBA, INSIG1, INSIG2, IPMK, IQANK1, IRF2BP2, IRF4, IRS2, ISG20, ISM2, ITGA1, ITGA2, ITGA5, ITGB3, ITGB4, ITPKA, ITPR1, IZUMO4, JAG2, JAZF1, JCAD, JUN, JUNB, JUND, KANK3, KANSL1L, KAT6B, KCNC3, KCNK3, KCNQ3, KCNS3, KCP, KCTD11, KCTD9, KDM3A, KDM4B, KDM4C, KDM5B, KDM6B, KDM7A, KIF1A, KLF11, KLF12, KLF4, KLF5, KLF6, KLF7, KLHDC7B, KLHL24, KLHL35, KMO, KPNA7, KRCC1, KRT19, KRT34, KRTAP4-1, L1CAM, LAMB3, LAMC2, LASP1NB, LBH, LBX2, LDHA, LDLR, LGALS3, LGALS4, LGALS8, LGI2, LGSN, LHFPL4, LIF, LIMCH1, LIMS2, LIPG, LIPT2, LMNTD2, LNPK, LNX1, LOC102724428, LOX, LOXL2, LOXL4, LPCAT1, LPIN1, LPXN, LRIG1, LRP1, LRRC3, LRRC61, LRRC75B, LSR, LSS, LTBP4, LURAP1L, LYPD3, LYSMD3, LZTFL1, LZTS3, MACO1, MAFF, MAFK, MAP1LC3B, MAP1LC3B2, MAP2K1, MAP3K15, MAP3K21, MAP6, MAP7, MAPK13, MAPT, MAST1, MATK, MATN3, MBNL2, MCL1, MEF2A, MEGF6, MEIOB, MEIS3, METTL26, MFSD12, MGLL, MIDEAS, MIMS1, MINDY2, MITF, MMP1, MMP10, MNMIP1, MOB3A, MOXD1, MPI, MROH1, MSMO1, MT1E, MT1F, MT1X, MT2A, MT3, MTSS1, MTUS1, MUC1, MUC3A, MVD, MXD1, MXD4, MXI1, MYADM, MYCL, MYH15, MYL9, MYLK4, MYO15B, MYO1D, MYO1E, MYO7A, MYOM3, MYORG, N4BP2, N4BP3, NAB2, NAGS, NATD1, NAV2, NCCRP1, NCR3LG1, NDRG1, NEBL, NEDD4, NEFL, NEK6, NEURL1, NEURL3, NFASC, NFATC2, NFIL3, NGEF, NIBAN1, NID1, NID2, NIM1K, NIPAL1, NKAIN1, NMRK1, NOG, NOL3, NOTUM, NOXA1, NPC1, NPHS1, NPIPB6, NPR1, NPTX1, NR1D1, NR4A2, NR4A3, NR5A2, NREP, NRN1, NRSN2, NT5E, NUDT13, NUDT18, NYAP1, OBSCN, OBSL1, ODAD4, OLAH, OLFML2B, OPN3, OPRL1, OPTN, ORAI3, OSMR, OTUB2, P2RY11, P3H2, P4HA1, P4HA2, PADI2, PAG1, PAK3, PAM, PAQR6, PARP3, PCBP3, PCGF5, PCK2, PCLO, PCMTD1, PCOLCE, PCSK9, PDCD1LG2, PDCD4, PDE1C, PDE2A, PDE9A, PDGFB, PDIA5, PDK1, PDK3, PDLIM2, PDXK, PDZD4, PDZD7, PDZK1IP1, PEA15, PERP, PFKFB3, PFKFB4, PFKL, PFKP, PGAM1, PGK1, PGM1, PHF21A, PIGA, PIK3IP1, PIP5KL1, PITPNC1, PKD1L2, PLA2G4C, PLAG1, PLAT, PLAUR, PLCXD1, PLEKHA2, PLEKHA4, PLEKHG1, PLEKHG5, PLIN2, PLOD2, PLXNA3, PLXNB3, PNCK, PNMA2, PNPLA3, PNRC1, POFUT4, PORCN, POU5F1, PPFIA4, PPP1R13L, PPP1R15A, PPP1R3B, PPP1R3C, PPP1R3E, PPP1R3G, PPP2R3A, PPP2R5B, PPTC7, PRDM8, PRKAG2, PRKAR1B, PRR36, PRR5L, PRRG4, PRSS16, PRSS27, PRTN3, PRUNE2, PSD4, PSORS1C1, PSTPIP1, PTGS1, PTGS2, PTH1R, PTK6, PTPRB, PTPRE, PTPRH, PTPRN, PTPRN2, PTPRR, PXDN, PYGL, PYGM, QSOX1, RAB20, RAB33A, RAB39B, RAB40C, RAB42, RAB6A, RAB6B, RAB9A, RAP1GAP2, RAPGEF4, RARA, RASIP1, RASSF2, RASSF7, RBCK1, RBKS, RBPJ, RCOR2, REPS2, RERG, RETREG1, RFX7, RGS11, RHBDL2, RHCG, RHOB, RHOF, RHOU, RIMKLA, RIOK3, RIT1, RLF, RND3, RNF112, RNF122, RNF208, RNF215, RNF227, RNF24, ROBO3, RORA, RRAD, RRAGA, RRAGD, RSPH3, RSPH9, RTKN, RTL5, RTL8B, RTL8C, RTN2, RTN4R, RTN4RL2, RUNX1, RYR1, S100A4, S1PR4, SACK1A, SALL4, SAMD4A, SAMTOR, SAP30, SARM1, SAV1, SBK2, SBK3, SC5D, SCARB1, SCARF1, SCD, SCG5, SCN3B, SCX, SDC4, SDK1, SDK2, SEC14L2, SEC14L4, SEC61G, SEMA3B, SEMA4B, SERINC2, SERPINB8, SERPINE1, SERPINI1, SERTAD2, SESN2, SETBP1, SFXN3, SGIP1, SH3BP2, SH3GL3, SHANK2, SHB, SHC2, SHC3, SHH, SHISAL1, SIK1, SIRPA, SIRPB1, SLAMF7, SLC16A12, SLC16A13, SLC16A3, SLC17A7, SLC1A1, SLC25A23, SLC25A36, SLC25A45, SLC27A3, SLC29A4, SLC2A1, SLC2A3, SLC2A6, SLC33A1, SLC38A2, SLC38A5, SLC41A2, SLC45A1, SLC5A3, SLC6A13, SLC6A20, SLC6A3, SLC6A6, SLC6A8, SLC6A9, SLCO1B1, SLCO1B3, SLCO4A1, SLCO4C1, SLFN5, SMAD7, SMIM14, SMPDL3A, SMTN, SMYD2, SNAP91, SNORC, SNTA1, SNTB1, SNX29, SNX33, SOX9, SPAG4, SPMAP2, SPMIP4, SPNS2, SPOCD1, SPOCK2, SPRED3, SPRY1, SPRY3, SPTB, SPTBN5, SPX, SRCIN1, SSBP2, STARD4, STC1, STC2, STEAP3, STX11, SUSD1, SYNC, SYNE1, SYNE2, SYNGR3, SYT1, SYT12, SYT13, SYT5, SYTL2, TBC1D22A, TBC1D3L, TBC1D8, TBC1D8B, TC2N, TCAF2, TCAP, TCEA3, TCF7L1, TCP11L2, TES, TESK2, TF, TFR2, TGFB1I1, TGFBI, TGFBR1, THBS3, THEMIS2, THRB, TIMD4, TINAGL1, TIPARP, TLCD2, TLE6, TM4SF19, TMEM102, TMEM132B, TMEM140, TMEM141, TMEM145, TMEM154, TMEM156, TMEM158, TMEM184A, TMEM198, TMEM25, TMEM255A, TMEM255B, TMEM44, TMEM45A, TMEM74B, TMEM91, TMSB10, TNFAIP6, TNFAIP8, TNFRSF10D, TNFRSF11A, TNFRSF19, TNFRSF25, TNFRSF9, TNFSF12, TNIP1, TNNT1, TNXB, TOB2, TP53INP1, TP53INP2, TP73, TPBG, TPBGL, TPI1, TPPP3, TRABD2B, TRADD, TRAF1, TRAM2, TRIB3, TRIM36, TRIM46, TRPC1, TRPC6, TRPM4, TRPV4, TSC22D2, TSC22D3, TSPYL2, TTBK2, TUBA1A, TUBB2B, TXK, TXNIP, UAP1, UBC, UBE2O, UGCG, ULBP1, UPK1A, UPRT, USP53, VAV1, VEGFA, VEGFC, VIM, VKORC1, VLDLR, VSIG1, VSTM2L, WDR54, WFIKKN1, WIPF1, WNK4, WNT10B, WSB1, YEATS2, YPEL1, YPEL2, YPEL3, YPEL5, ZBTB1, ZBTB25, ZC3H6, ZC3HAV1L, ZCCHC2, ZDBF2, ZDHHC11, ZEB2, ZFHX2, ZFP28, ZFP42, ZFP82, ZFYVE1, ZFYVE28, ZMYND8, ZNF114, ZNF160, ZNF165, ZNF22, ZNF274, ZNF292, ZNF385A, ZNF395, ZNF404, ZNF425, ZNF470, ZNF528, ZNF554, ZNF582, ZNF654, ZNF747, ZNF772, ZNF790, ZNF821, ZNF841, ZP1, ZSWIM3, ZSWIM5
Column: 44319_2025_651_MOESM5_ESM.xlsx-A549_Up-ensembl_gene_id

Paper: PMC12852801 (part 9 of 11)
